Paper: PMC10055409
Source: Rummagene, which extracts columns of genes from supplementary tables. Genes are given as human symbols even where the study used another organism, and not in the table's order.

Column: nihpp-2023.03.22.533869v1.nxml--Gene_symbol_KEGG_ID
Genes (5): UPB1, GATM, NT5C3A, DGKH, PRODH
